Paper: PMC7450550 (part 1 of 4)
Gene lists read by software from the paper's tables and supplementary files (Rummagene). Names were converted to human gene symbols, whatever the organism studied; row order is not kept.

Column: 12920_2020_736_MOESM6_ESM.xlsx-Sheet1-Additional_file_6_Top_10_gene_pairs_for_each_cancer_type
Caption: most frequent gene pairs in other types of cancer are listed in Additional file **6**  Additional file 6 Top 10 gene pairs for each cancer type
Genes (12): C8A, C8B, F9, HAO1, HOXA9, MAMDC2, MEOX2, PLG, SOBP, SVEP1, UGT2B7, ZNF7

Column: 12920_2020_736_MOESM6_ESM.xlsx-Sheet1-Unnamed_1
Caption: most frequent gene pairs in other types of cancer are listed in Additional file **6**  Additional file 6 Top 10 gene pairs for each cancer type
Genes (14): AFM, APOF, C8A, C8B, CCL14, CORO2B, CYP2B6, HAO1, HOXA7, HOXA9, KL, MAMDC2, PLG, ZNF696

Column: 12920_2020_736_MOESM6_ESM.xlsx-Sheet1-Unnamed_5
Caption: most frequent gene pairs in other types of cancer are listed in Additional file **6**  Additional file 6 Top 10 gene pairs for each cancer type
Genes (16): CTHRC1, EIF2S2, GIMAP8, JPH4, LDB2, NIP7, PECAM1, PLEKHN1, RAE1, RCL1, RNF112, ROBO4, S1PR1, TEK, UBE2I, WDR43

Column: 12920_2020_736_MOESM6_ESM.xlsx-Sheet1-Unnamed_6
Caption: most frequent gene pairs in other types of cancer are listed in Additional file **6**  Additional file 6 Top 10 gene pairs for each cancer type
Genes (16): CDK5RAP1, CHAD, CLEC14A, COL11A1, CYYR1, EIF2S2, GFRA2, GIMAP6, JAM2, LDB2, PERM1, PNO1, PUM3, RNPS1, S1PR1, UTP4

Column: 12920_2020_736_MOESM6_ESM.xlsx-Sheet1-Unnamed_10
Caption: most frequent gene pairs in other types of cancer are listed in Additional file **6**  Additional file 6 Top 10 gene pairs for each cancer type
Genes (17): ADGRF5, CCN4, CYP2J2, KCNAB1, LDB2, MAOB, PECAM1, ROBO4, S1PR1, SH3BGRL2, SLC16A6, SLC39A8, STARD8, TCF21, TEK, ZNF135, ZNF568

Column: 12920_2020_736_MOESM6_ESM.xlsx-Sheet1-Unnamed_11
Caption: most frequent gene pairs in other types of cancer are listed in Additional file **6**  Additional file 6 Top 10 gene pairs for each cancer type
Genes (13): ACVRL1, ADGRF5, BARX2, CDH5, CLEC14A, COL22A1, DOCK3, GK3, GPRASP1, JAM2, MANSC1, RNF180, SLC16A6

Column: 12920_2020_736_MOESM6_ESM.xlsx-Sheet1-Unnamed_15
Caption: most frequent gene pairs in other types of cancer are listed in Additional file **6**  Additional file 6 Top 10 gene pairs for each cancer type
Genes (10): GLTP, KCNQ1, NEK6, NTN1, PLCG2, PNMA2, TBC1D1, TFCP2L1, TMEM200A, TMT1B

Column: 12920_2020_736_MOESM6_ESM.xlsx-Sheet1-Unnamed_16
Caption: most frequent gene pairs in other types of cancer are listed in Additional file **6**  Additional file 6 Top 10 gene pairs for each cancer type
Genes (7): BHLHE41, ERP27, HSD11B2, INPP5J, KCNQ1, KIT, KLHL3

Column: 12920_2020_736_MOESM3_ESM.xlsx-COAD-gene
Caption: The average ΔPCC and class label of each gene are available in Additional file **3**  Additional file 3 Average ΔPCC and class label of each gene in 7 types of cancer
Genes (2021): A1CF, A2M, A4GALT, ABCA10, ABCB4, ABCC9, ABI3, ABI3BP, ACAP1, ACKR1, ACOT1, ACOT2, ACOT8, ACP3, ACP5, ACSL6, ACSS3, ACTA2, ACTR5, ADA2, ADAM10, ADAM12, ADAM23, ADAMTS1, ADAMTS10, ADAMTS12, ADAMTS2, ADAMTS3, ADAMTS4, ADAMTS5, ADAMTS7, ADAMTSL3, ADAP2, ADCY4, ADGRA2, ADGRE1, ADGRE2, ADGRF1, ADGRF5, ADGRG2, ADGRL2, ADGRL4, ADH1C, ADHFE1, ADNP, ADORA1, ADORA2A, ADORA3, ADRB1, ADRB2, ADRM1, AEBP1, AFAP1L1, AFF3, AGAP4, AGAP6, AGR3, AIF1, AKAP11, AKAP12, AKAP13, AKT3, ALDH1A3, ALDH1L1, ALG5, ALOX5AP, ALPK2, AMOTL1, AMPH, ANGPT1, ANGPTL2, ANK2, ANKFY1, ANKRD23, ANKRD35, ANKS4B, ANO2, ANOS1, ANTXR1, ANXA2, AOC3, APBB1IP, APLNR, APOBEC3D, APOBEC3F, APOBEC3G, APOC1, APOE, APOL3, AQP9, AQR, AREG, ARFGAP1, ARFGEF1, ARFGEF2, ARFRP1, ARHGAP11A, ARHGAP11B, ARHGAP15, ARHGAP20, ARHGAP25, ARHGAP28, ARHGAP30, ARHGAP31, ARHGAP9, ARHGEF11, ARHGEF15, ARHGEF17, ARHGEF6, ARHGEF7, ARL10, ARL4C, ARMC1, ARMC2, ARMCX1, ARMCX3, ARMCX6, ARSI, ARSL, AS3MT, ASAH2B, ASB2, ASGR2, ASH1L, ASPN, ASXL1, ASXL2, ATP10A, ATP2A1, ATP5F1E, ATP5MJ, ATP5PF, ATP5PO, ATP6V1B2, ATP6V1C1, ATP6V1G2, ATP8B2, ATP8B4, ATPAF2, AURKA, AURKAIP1, AXL, AZIN1, B3GALT2, B4GALNT1, BACH2, BASP1, BCAT1, BCL2A1, BCL6B, BDKRB1, BDKRB2, BDNF, BEND6, BGN, BHLHE22, BHMT2, BICC1, BIN2, BIN3, BMERB1, BMP1, BMX, BNC2, BOC, BRIX1, BTBD19, BTBD7, BTF3, BTK, BTLA, BTN3A3, BUB1B, BUD31, C14orf132, C16orf54, C18orf32, C19orf53, C1QA, C1QB, C1QBP, C1QC, C1QTNF6, C1QTNF7, C1R, C1S, C1orf162, C1orf35, C1orf54, C20orf202, C2CD4C, C3, C3AR1, C4A, C4BPA, C4orf36, C5AR1, C6orf141, C7, C8orf76, C9orf43, CA12, CABP7, CACNA1A, CACNA1H, CALCRL, CALD1, CALHM2, CALHM5, CALHM6, CASS4, CASTOR2, CAV1, CAVIN1, CAVIN2, CAVIN3, CAVIN4, CBARP, CBFA2T2, CBX3, CCDC110, CCDC13, CCDC17, CCDC184, CCDC22, CCDC25, CCDC3, CCDC39, CCDC59, CCDC8, CCDC80, CCDC85A, CCDC88A, CCL14, CCL18, CCL2, CCL21, CCL24, CCL3, CCL4, CCL5, CCN2, CCN4, CCNA2, CCNL2, CCNQ, CCNT1, CCR1, CCR2, CCR5, CCR7, CCR8, CCT2, CCT5, CCT8, CD14, CD160, CD163, CD180, CD2, CD209, CD22, CD244, CD247, CD248, CD27, CD274, CD28, CD300A, CD300C, CD300LB, CD300LF, CD33, CD34, CD37, CD38, CD3D, CD3E, CD4, CD40LG, CD48, CD52, CD53, CD6, CD69, CD7, CD72, CD74, CD79A, CD79B, CD80, CD84, CD86, CD8A, CD93, CD96, CDC123, CDC16, CDCA2, CDCA3, CDH11, CDH5, CDK10, CDK14, CDK3, CDK5RAP1, CDK8, CDKL5, CDKN3, CEACAM21, CEL, CENPI, CEP350, CERCAM, CETN2, CETP, CFAP20DC, CFH, CFP, CH25H, CHAD, CHCHD1, CHCHD2, CHMP4B, CHMP7, CHN1, CHRD, CHRNA3, CHRNE, CHST1, CHST11, CHST2, CHST3, CHSY3, CIC, CIITA, CILP, CIMAP1C, CLDN11, CLDN5, CLEC11A, CLEC14A, CLEC18A, CLEC1A, CLEC2B, CLEC3B, CLEC4A, CLEC5A, CLEC7A, CLIC2, CLIP3, CLIP4, CLMB, CLPP, CLSTN2, CMKLR1, CMPK2, CMTM3, CNIH2, CNN1, CNOT7, CNPY4, CNRIP1, CNTN4, CNTNAP1, COG3, COG6, COL10A1, COL11A1, COL11A2, COL12A1, COL14A1, COL15A1, COL18A1, COL1A1, COL1A2, COL21A1, COL24A1, COL3A1, COL4A1, COL4A2, COL5A1, COL5A2, COL5A3, COL6A1, COL6A2, COL6A3, COL8A1, COL8A2, COLEC12, COMMD5, COMMD6, COMP, COPS3, COPS5, COPZ2, CORIN, CORO6, COX6C, COX7A1, COX7C, CPA3, CPNE5, CPS1, CPT1B, CPT1C, CPXM1, CPXM2, CPZ, CRB2, CRIP2, CRIPTO, CRISPLD1, CRISPLD2, CRK, CRLS1, CROT, CSAD, CSE1L, CSF1, CSF1R, CSF2RB, CSF3R, CSGALNACT2, CSNK1G1, CSNK2A1, CSTF1, CTHRC1, CTLA4, CTNNBL1, CTSK, CTSW, CUL4A, CUL4B, CX3CR1, CXCL1, CXCL10, CXCL16, CXCL2, CXCL3, CXCL5, CXCL6, CXCL9, CXCR2, CXCR6, CXXC1, CYBB, CYBRD1, CYGB, CYLD, CYP1B1, CYP2B6, CYP2E1, CYP7B1, CYRIA, CYS1, CYSLTR1, CYTH4, CYTIP, CYYR1, DAAM2, DACT3, DCAF13, DCN, DCTN6, DDI2, DDR2, DDRGK1, DDX27, DENND4A, DHRS9, DHX35, DIDO1, DIPK2B, DIS3, DKC1, DKK3, DLC1, DLEU7, DLG4, DLGAP3, DLGAP5, DNAAF4, DNAAF9, DNAH6, DNAJB5, DNAJC6, DOC2A, DOCK10, DOCK2, DOCK4, DOK2, DOK3, DOK5, DOK6, DPEP2, DPM1, DPP8, DPT, DPY30, DPYD, DPYSL3, DRC12, DSCC1, DSEL, DSG3, DSN1, DYNC1I1, DYNLRB1, DYNLT5, DYSF, DZIP1, DZIP1L, E2F1, E4F1, EBF1, EBF3, EBF4, EBI3, ECHDC3, ECM2, ECSCR, EDEM2, EDIL3, EDN2, EDNRB, EEF1B2, EEF1D, EFEMP1, EFEMP2, EFS, EGFLAM, EHD2, EHD3, EIF1AX, EIF2S2, EIF3E, EIF4A1, EIF4E, EIF5A, EIF6, ELAC2, ELAPOR2, ELF1, ELK3, ELN, ELOC, ELOVL2, ELOVL4, ELP3, EMCN, EMD, EME1, EMILIN1, EMP3, ENG, ENOX1, ENPP2, ENTPD1, ENTPD4, ENTREP1, EOLA1, EOLA2, EPHA3, EPHX3, EPM2AIP1, ERAL1, ERC1, EREG, ERG, ERGIC3, ERH, ERI1, ESAM, ESCO2, ESF1, ESPNL, ESR1, ETS1, ETV3, EVC, EVC2, EVI2A, EVI2B, EVL, EXOC3L2, EXOC5, EXOSC3, EXOSC8, F2R, FAM107A, FAM110B, FAM114A1, FAM124B, FAM13C, FAM167B, FAM168A, FAM178B, FAM193B, FAM20A, FAM20C, FAM78A, FAM91A1, FAP, FAT2, FAT4, FBLN1, FBLN2, FBLN5, FBLN7, FBN1, FBXL7, FBXO43, FCAMR, FCER1G, FCGBP, FCGR1A, FCGR2A, FCGR2B, FCGR2C, FCGR3A, FCGR3B, FCMR, FCN3, FER, FERMT2, FES, FEZ1, FGD2, FGF1, FGF7, FGFBP1, FGFR1, FGL2, FGR, FHL1, FIBIN, FILIP1, FILIP1L, FKBP3, FLI1, FLNA, FLRT1, FLRT2, FLT1, FLT4, FMNL1, FMNL3, FN1, FNDC1, FNDC4, FOLR2, FOS, FOXF1, FOXF2, FOXP3, FPR1, FPR3, FREM1, FRK, FRMD6, FSCN2, FSTL1, FUT3, FUT6, FXYD6, FYB1, FZD1, FZD4, GAB3, GAL3ST1, GAPDH, GAPT, GAS1, GAS7, GASK1A, GATA3, GBP1, GBP4, GBP5, GEMIN4, GFPT2, GFRA1, GFRA2, GGCT, GGT5, GGT6, GIMAP1, GIMAP4, GIMAP5, GIMAP6, GIMAP7, GIMAP8, GIPC3, GJA1, GJA4, GJA5, GJA9, GJB3, GJB4, GJC1, GLI1, GLI2, GLI3, GLIPR2, GLIS2, GLOD4, GLRB, GLT8D2, GMEB2, GMFG, GNAO1, GNB4, GNG11, GNG2, GNGT2, GNLY, GON4L, GPAT2, GPBAR1, GPC6, GPLD1, GPNMB, GPR162, GPR171, GPR176, GPR183, GPR34, GPR37L1, GPR4, GPR55, GPR63, GPR65, GPR68, GPR84, GPRASP1, GRAP2, GREB1, GREM1, GRID1, GRIK5, GRIN1, GRIN2C, GRPEL1, GSDMA, GSDME, GSS, GTF2A1, GTF2E2, GTF2F2, GTF2IRD2, GTF2IRD2B, GUCY1A1, GUCY1B1, GYPC, GZMA, GZMH, GZMM, H2AC18, H2AC6, H2AZ1, H2BC12, H2BC21, H2BC5, H2BC9, H3-3B, H3-5, HACD4, HAPLN3, HAUS7, HAVCR2, HCK, HCLS1, HCST, HDAC8, HECW2, HEG1, HEYL, HFE, HGF, HHIPL1, HIC1, HIGD1B, HINT1, HIPK3, HK3, HLA-A, HLA-B, HLA-C, HLA-DMA, HLA-DMB, HLA-DOA, HLA-DPA1, HLA-DPB1, HLA-DQA1, HLA-DQA2, HLA-DQB1, HLA-DQB2, HLA-DRA, HLA-DRB1, HLA-DRB5, HLA-E, HLA-F, HLX, HMCN1, HMGB1, HOPX, HOXA10, HOXA11, HOXA2, HOXA3, HOXA7, HOXA9, HOXB13, HOXB3, HOXB5, HOXB6, HOXB7, HOXB8, HOXB9, HOXD10, HOXD11, HOXD3, HPX, HROB, HS3ST3A1, HS6ST2, HSD11B1, HSD17B14, HSD17B6, HSF1, HSF4, HSFX2, HSPA12B, HSPB2, HSPB7, HSPB8, HSPD1, HSPE1, HSPG2, HTR1D, HTR2B, HTRA1, HTRA3, HVCN1, ICAM1, ICAM4, ICOS, IDH3G, IDO1, IER3IP1, IFFO1, IFI30, IFI44, IFI44L, IFIT1, IFIT2, IFIT3, IGBP1, IGDCC4, IGF1, IGFBP5, IGFBP6, IGFBP7, IGSF10, IGSF6, IKZF1, IL10RA, IL12RB1, IL16, IL18BP, IL18R1, IL18RAP, IL1R1, IL21R, IL23R, IL2RA, IL2RB, IL4I1, IL6ST, IL7R, INHBA, INHBE, INMT, INSL3, INTS10, INTS9, IPO5, IRAG1, IRAG2, IRF4, IRX3, ISLR, ISLR2, ISM1, ISX, ITCH, ITGA10, ITGA11, ITGA4, ITGA5, ITGAL, ITGAM, ITGAX, ITGB1BP2, ITGB2, ITGB3, ITGBL1, ITIH4, ITIH5, ITK, ITPR1, JAM2, JAM3, JAML, JAZF1, JCAD, JCHAIN, JPH2, JPH4, JUNB, KANK2, KANK3, KCNE4, KCNJ10, KCNJ15, KCNJ8, KCNK13, KCNMA1, KCNMB1, KCNN3, KCNQ4, KCTD9, KDM5A, KDR, KGD4, KIAA1755, KIF17, KIF3B, KIF4A, KIF4B, KIRREL1, KLF15, KLHL32, KLHL4, KLHL6, KLK11, KLK6, KLRB1, KLRK1, KMO, KNL1, KPNA7, L1CAM, L3MBTL4, LAG3, LAIR1, LAMA4, LAMB2, LAPTM5, LAS1L, LAT2, LATS1, LAYN, LBH, LCMT2, LCP1, LCP2, LDB2, LDOC1, LEKR1, LENG8, LEPROTL1, LGALS1, LGALS2, LHFPL6, LIFR, LILRA5, LILRA6, LILRB1, LILRB2, LILRB3, LILRB4, LIMD2, LIMS1, LMOD1, LMTK2, LNX2, LOX, LOXL1, LOXL2, LOXL3, LOXL4, LRCH2, LRCH3, LRRC15, LRRC2, LRRC25, LRRC31, LRRC32, LRRC37A, LRRC37A2, LRRC4, LRRC8C, LRRK2, LRRN4CL, LSAMP, LSM14B, LSM5, LSP1, LST1, LTA, LTB, LTB4R, LTB4R2, LTBP1, LTBP2, LTBP3, LUM, LY86, LY9, LY96, LYAR, LYL1, LYPD1, LYPD6, LYPD6B, LYPLA1, LYPLA2, LYVE1, LZTS1, MAB21L2, MAB21L4, MACF1, MAF, MAF1, MAFB, MAGED4B, MAGEH1, MAN1C1, MAP1A, MAP1B, MAP3K12, MAP3K3, MAP4K1, MAP6, MAP7D1, MAP7D2, MAPDA, MAPK10, MAPK11, MAPRE1, MAPT, MAST1, MATK, MATN3, MAVS, MBD1, MCAM, MCC, MCEMP1, MCPH1, MCRIP2, MCTS1, MDFIC, MDGA1, MED11, MED30, MED4, MEF2B, MEF2C, MEIS1, MEIS3, MEOX1, METAP1, METTL26, METTL5, MEX3B, MFAP2, MFAP4, MFAP5, MFGE8, MFN2, MFNG, MFRP, MGP, MICOS13, MITF, MKKS, MLH1, MMEL1, MMP11, MMP14, MMP16, MMP2, MMP23B, MMP25, MMP3, MMRN1, MMRN2, MN1, MNDA, MOCS3, MOXD1, MPDU1, MPDZ, MPEG1, MRAS, MRC1, MRC2, MRGPRF, MRM3, MRPL12, MRPL13, MRPL20, MRPL22, MRPL32, MRPL39, MRPL4, MRPL42, MRPL55, MRPL57, MRPL58, MRPS16, MRPS17, MRPS23, MRPS24, MRPS26, MRPS31, MRPS33, MRPS34, MS4A14, MS4A4A, MS4A6A, MS4A7, MSC, MSN, MSR1, MSRB3, MTBP, MTERF3, MTFR1, MTIF3, MTOR, MTRF1, MUC17, MUC2, MUSTN1, MX1, MXRA5, MXRA8, MYCT1, MYH11, MYH15, MYL12B, MYL9, MYLK, MYLK2, MYO15A, MYO1F, MYO1G, MYO5A, MYO9A, MYOM2, MYRIP, N4BP2L2, NAA10, NAA38, NACA, NACAD, NAP1L3, NAPG, NAT2, NAV3, NAXD, NBEA, NBPF15, NCAM1, NCF1, NCF2, NCKAP1L, NCOA2, NCOA3, NCOA5, NCOA6, NCOR1, NDN, NDUFA11, NDUFA12, NDUFB11, NDUFB7, NDUFB9, NDUFV2, NECAB1, NEFH, NEGR1, NEIL2, NELL2, NEXN, NFAM1, NFATC1, NFS1, NHERF4, NHLRC1, NHSL2, NIBAN1, NID1, NID2, NIP7, NKAP, NKG7, NKPD1, NKRF, NKX2-3, NKX3-2, NLGN2, NLGN4X, NLRC3, NLRC4, NLRP1, NLRP3, NME1, NNMT, NOL4L, NONO, NOP56, NOTCH3, NOTCH4, NOVA2, NOX4, NPR1, NPR2, NR1I3, NR3C1, NRP1, NRP2, NSA2, NSD2, NSFL1C, NSMCE2, NTM, NTNG2, NUAK1, NUDCD1, NUDT5, NUFIP1, NXN, OAS2, OBI1, ODAD4, OIP5, OLFML1, OLFML2A, OLFML2B, OLR1, OSBPL6, OSCAR, OSMR, OTUD5, OTUD6B, OXGR1, P2RX7, P2RY11, P2RY13, P2RY6, P2RY8, P3H1, P4HA3, PA2G4, PABPC1, PABPC1L, PABPC4L, PABPC5, PAFAH1B1, PALLD, PALM, PALM2AKAP2, PALM3, PALMD, PAMR1, PAN3, PANK2, PAPPA, PARP14, PARP15, PARP4, PARVG, PBK, PCDH12, PCDH17, PCDH18, PCDH19, PCDH7, PCDHB10, PCDHB5, PCDHB8, PCDHB9, PCDHGA2, PCDHGA6, PCDHGA9, PCDHGB6, PCID2, PCLO, PCM1, PCNA, PCOLCE, PDCD1, PDCD1LG2, PDE1A, PDE1B, PDE2A, PDE6G, PDE7B, PDGFB, PDGFC, PDGFRA, PDGFRB, PDLIM3, PDLIM4, PDLIM7, PDPN, PDRG1, PDZD11, PDZD2, PDZK1, PECAM1, PEG3, PERM1, PFDN4, PFN1, PGR, PHF20, PHLDB2, PHOSPHO1, PHYHD1, PIGU, PIK3CD, PIK3CG, PIK3R5, PIK3R6, PILRA, PILRB, PKD2, PKP1, PLA1A, PLA2G7, PLAGL2, PLAT, PLCG1, PLCG2, PLCL1, PLEK, PLEKHG7, PLEKHN1, PLEKHO1, PLEKHO2, PLIN1, PLIN5, PLN, PLPP7, PLPPR4, PLVAP, PLXDC1, PLXDC2, PLXNA4, PLXNC1, PMP22, PNMA6A, PNMA8A, PNMA8B, PNO1, PNPT1, PODN, PODNL1, POFUT1, POLDIP2, POLE2, POLR1D, POLR2J, POLR2J2, POLR2K, POLR3D, POM121, POPDC1, POPDC2, POSTN, POTEE, POU2F2, POU5F1, PPFIA4, PPIA, PPIAL4C, PPIAL4G, PPIB, PPP1R14C, PPP1R16B, PPP1R2, PPP1R2B, PPP1R3C, PPP2CB, PPP2R2A, PPP2R2C, PPP2R5E, PPP4R3A, PQBP1, PRAM1, PRCD, PRDM6, PRELID3B, PRELP, PREX1, PRICKLE1, PRKCB, PRKD1, PRKG1, PRMT1, PROCA1, PRODH, PRPF6, PRPF8, PRPH2, PRR12, PRR16, PRR4, PRRX1, PRSS27, PSD, PSMA2, PSMA3, PSMA7, PSMB4, PSMB6, PSMD10, PSMD4, PSMF1, PSTPIP1, PTAFR, PTCH2, PTDSS1, PTEN, PTGER3, PTGFR, PTGIR, PTGIS, PTHLH, PTN, PTPN1, PTPRA, PTPRC, PTPRCAP, PTPRM, PTX3, PUF60, PUM3, PXDN, QKI, R3HCC1, RAB31, RAB33A, RAB34, RAB3IL1, RAB42, RAB4A, RAB5IF, RAB8B, RAD51, RAD54L2, RAE1, RAI1, RALGAPB, RALY, RAMP2, RAMP3, RAP2C, RAPGEF6, RARRES2, RASAL3, RASGEF1A, RASGRP1, RASGRP2, RASGRP3, RASGRP4, RASIP1, RASL11B, RASL12, RASSF2, RASSF5, RBAK, RBIS, RBM20, RBM39, RBM44, RBMS1, RBMS3, RBMX2, RBP7, RBPMS2, RCAN2, RCL1, RCN3, RCSD1, RDM1, RECK, REL, REM1, RERG, REST, RFLNB, RFTN1, RGMA, RGS1, RGS11, RGS18, RGS4, RGS9, RHOH, RHOJ, RHOT2, RIGI, RIMBP2, RIMBP3, RNASEH2B, RNF111, RNF112, RNF114, RNF180, RNF217, RNF6, RNPS1, ROBO2, ROBO4, ROMO1, ROR1, RP9, RPL10, RPL13A, RPL19, RPL23, RPL27, RPL27A, RPL28, RPL30, RPL31, RPL36, RPL36AL, RPL37, RPL37A, RPL38, RPL4, RPL8, RPLP1, RPLP2, RPRD1B, RPS11, RPS13, RPS16, RPS17, RPS18, RPS21, RPS23, RPS24, RPS27A, RPS29, RPS7, RRP1, RSAD2, RSPO3, RTL5, RTL8A, RTL8B, RTL8C, RTN4RL2, RTRAF, RUNX1T1, RUVBL2, RXFP4, S100A14, S100A16, S100A8, S1PR1, S1PR3, S1PR4, SALL2, SAMD11, SAMD9, SAMD9L, SAMHD1, SAMSN1, SAP18, SARAF, SASH3, SCARF1, SCARF2, SCN1B, SCN4B, SCN8A, SCNM1, SCNN1B, SCO1, SCUBE1, SCUBE3, SDC2, SDK1, SDR16C5, SDS, SEC14L5, SEC24D, SELL, SELP, SELPLG, SEMA3G, SEMA6B, SERINC3, SERINC4, SERP2, SERPINF1, SERPING1, SERPINH1, SERTAD4, SESN1, SETBP1, SF3B6, SFMBT2, SFRP1, SFRP2, SFRP4, SGCD, SGCE, SGIP1, SH2D1A, SH2D3C, SHARPIN, SHE, SHISAL1, SIGLEC1, SIGLEC10, SIGLEC12, SIGLEC15, SIGLEC5, SIGLEC7, SIGLEC9, SIRPB1, SIRPB2, SIRPG, SIT1, SLA, SLA2, SLAMF1, SLAMF7, SLAMF8, SLC11A1, SLC13A3, SLC15A3, SLC18A2, SLC1A3, SLC22A17, SLC23A1, SLC24A3, SLC25A14, SLC25A18, SLC25A32, SLC2A14, SLC2A3, SLC31A2, SLC35F1, SLC35H1, SLC37A2, SLC45A1, SLC4A3, SLC7A4, SLC9A9, SLIT2, SLIT3, SMG6, SNAI2, SNRPB, SNRPF, SNX22, SNX5, SOCS6, SORCS2, SOX17, SOX18, SOX5, SOX6, SP140, SPACA4, SPAG8, SPARC, SPARCL1, SPART, SPATA17, SPHK1, SPI1, SPIB, SPMIP6, SPN, SPOCK1, SPOCK2, SPON2, SPP1, SPSB1, SRGN, SS18L1, SSBP1, SSC5D, SSPN, SSTR1, ST3GAL6, ST6GALNAC5, ST8SIA1, ST8SIA4, STAB1, STAG2, STAR, STARD8, STAT4, STAU1, STK24, STK32B, STK35, STK4, STMN2, STON1, STRA6, STRN, STX11, STX16, SULF1, SULT1C4, SUMO1, SUPT16H, SUSD5, SUSD6, SV2A, SVEP1, SYAP1, SYDE1, SYNE1, SYNPO, SYNPO2, SYPL2, SYT11, SYTL5, TACC3, TAF1, TAF1C, TAF1L, TAF2, TAF4, TAF9, TAFA5, TAGAP, TAGLN, TAL1, TAMALIN, TAOK1, TAS2R14, TAS2R5, TASL, TASP1, TATDN1, TBC1D10C, TBC1D20, TBC1D3, TBC1D3B, TBCA, TBXA2R, TCEAL7, TCF21, TCF4, TCHH, TECTA, TEK, TEKTIP1, TFAP2C, TFCP2, TFEC, TFF1, TG, TGDS, TGFB1, TGFB1I1, TGFB3, TGFBRAP1, THBD, THBS1, THBS2, THNSL2, THRB, THSD7A, THY1, TIE1, TIGIT, TIMM17B, TIMM22, TIMM8A, TIMM9, TIMP2, TIMP3, TINAG, TIPE2, TIPIN, TLR1, TLR2, TLR7, TM6SF1, TM9SF4, TMEM108, TMEM119, TMEM140, TMEM156, TMEM185A, TMEM200B, TMEM204, TMEM26, TMEM47, TMEM61, TMEM68, TMEM70, TMEM86A, TMTC1, TNC, TNFAIP6, TNFRSF10A, TNFRSF10B, TNFRSF18, TNFRSF4, TNFRSF8, TNFRSF9, TNFSF12, TNFSF13B, TNFSF4, TNFSF8, TNKS, TNN, TNS1, TNXB, TOGARAM2, TOMM40, TOMM5, TP53RK, TP73, TPI1, TPP2, TPRKB, TPSAB1, TPSB2, TPX2, TRAF3IP3, TRAPPC5, TREM1, TREM2, TRIM35, TRIM46, TRIM56, TRIM69, TRIP11, TRMT6, TRO, TROAP, TRPC4AP, TRPS1, TRPV2, TRRAP, TSHZ2, TSHZ3, TSPAN11, TSPAN4, TSPYL5, TSR1, TTBK2, TTLL3, TUB, TUBA1A, TUBB6, TUBGCP3, TUBGCP6, TUSC3, TWIST1, TYMP, TYROBP, U2AF1, UBAC2, UBASH3A, UBE2A, UBE2E2, UBE2I, UBE2L6, UBE2M, UBE2N, UBE2V1, UBL4A, UBL5, UBOX5, UBR5, UBXN7, UCHL1, UCHL3, UFM1, UGT2A3, UGT2B7, UHMK1, UNC5B, UPF3A, UPK3B, UQCC3, UQCRB, UQCRQ, USHBP1, USPL1, UTP14A, UTP14C, UTP23, UTP4, UXT, VAMP5, VAPA, VAPB, VASH1, VASN, VBP1, VCAM1, VCAN, VEGFC, VENTX, VGLL3, VIM, VIRMA, VMA21, VPS36, VPS37A, VPS4B, VPS72, VSIG4, VSTM2L, VWF, WAS, WASHC5, WBP4, WDFY4, WDHD1, WDR20, WDR43, WIPF1, WNT10B, WNT2, WNT2B, WNT3, XAF1, XPO7, YJEFN3, YTHDF1, YTHDF3, YWHAB, YWHAE, ZBTB32, ZBTB46, ZC3H3, ZCCHC12, ZCCHC9, ZEB1, ZEB2, ZFHX4, ZFP36, ZFP41, ZFPM2, ZFTRAF1, ZFYVE1, ZGPAT, ZIK1, ZMYND15, ZNF12, ZNF135, ZNF141, ZNF154, ZNF208, ZNF227, ZNF229, ZNF230, ZNF250, ZNF253, ZNF345, ZNF366, ZNF382, ZNF391, ZNF418, ZNF443, ZNF469, ZNF486, ZNF512B, ZNF517, ZNF521, ZNF532, ZNF547, ZNF569, ZNF570, ZNF578, ZNF582, ZNF609, ZNF626, ZNF682, ZNF687, ZNF692, ZNF695, ZNF696, ZNF7, ZNF707, ZNF708, ZNF717, ZNF770, ZNF789, ZNF790, ZNF799, ZNF813, ZNF831, ZNF878, ZNHIT1, ZSWIM1, ZSWIM3, ZWILCH
